Paper: PMC9558608
Source: Rummagene, which extracts columns of genes from supplementary tables. Genes are given as human symbols even where the study used another organism, and not in the table's order.

Column: ao2c05152_si_002.xlsx-Table_S1-Table_S1_Differential_protein_expression_in_amniocytes_between_T21_fetuses_and_CN_fetuses
Caption: ao2c05152_si_002.xlsx
Genes (99): GP2, OLFM4, LRRC8A, SERPINB9, FBP1, LMCD1, PSAT1, CPA1, TPD52L1, GPRC5A, ORM2, MBOAT7, EPHA2, PHPT1, IVNS1ABP, SERPIND1, COL6A3, CPA4, SFTPA1, AFP, AIF1L, STMN2, SRPRB, SRI, RBP1, SERPINF1, LSS, TUBB2B, FBN1, CD63, PLBD2, WARS1, C19orf33, COL6A2, SEMA7A, UFC1, RALA, DDAH2, TF, HRG, SERPINA1, ALDH1A1, TCF25, SULT1A1, SARM1, MFGE8, APP, SFN, NIBAN1, CFB, MX1, S100A4, PLAT, TAGLN, BDH2, HMGB1, COL3A1, PHGDH, SHTN1, RPL24, AFM, CD2AP, LIMA1, AHSG, UMOD, ANXA3, TRPV2, INA, SCARB2, PRNP, TTYH3, KRT27, DBI, SERINC3, RPL14, AZGP1, STMN1, TEX2, KLK8, PTTG1IP, IL18, SERPINA3, ARFGEF1, CXADR, NNMT, H1-5, AGT, KNG1, GC, AARS1, A1BG, PLA2G2A, SDHAF2, EFHD2, STT3A, HMGB2, SPON1, LIMD2, H3C15

Column: ao2c05152_si_002.xlsx-Table_S2-Unnamed_1
Caption: ao2c05152_si_002.xlsx
Genes (242): LMO7, SLPI, INA, SSR4, FGG, P3H1, PTTG1IP, QPRT, SERINC3, STT3A, PRL, OLFM4, RPL14, NUCB2, PKP1, SERPINA1, CXCL6, ANXA1, OAT, S100A4, RCN3, PGLYRP2, VTN, LRRFIP2, FBN1, HBB, PIGN, H1-5, ERAP1, IRF2BP1, LACTB, FHL1, EVPL, CRYAB, TNFRSF12A, B4GALT1, CLIC3, S100P, LIMA1, TTYH3, NDUFAB1, GSTZ1, DERL2, LRP1, FGA, NPTN, ERAP2, KNG1, TNFRSF10B, MSLN, IKBIP, CAVIN3, S100A9, S100A14, VAMP7, SULT2B1, VPS16, LRRC8A, GDPD3, AGR2, NCSTN, OSTC, HPGD, LSS, RPL24, COL6A2, GALNT1, CTSS, TMED4, A2ML1, SERPINE1, SRI, CEACAM5, TRPV2, SRPRB, CTHRC1, ATP2B4, SERPINB1, RRP7A, PDLIM3, RALA, CAV2, CRABP2, ECM1, SEMA7A, S100A12, PLA2G2A, ADAMTS5, PLBD2, SPRR2D, GALNS, SERPIND1, GC, HKDC1, EDIL3, SMTN, AHSG, EFEMP2, CD55, IGFBP7, EPCAM, CKAP4, KCNJ15, VIM, FGB, S100A8, A1BG, ENG, DDOST, SERPINB3, PRNP, CSTB, HEMK2, AZGP1, PKP3, GPRC5A, SPON1, IL1RN, FKBP10, SPON2, CPA1, H3C15, PLOD2, ATP1B3, CACNA2D1, S100A16, S100A7, AFP, PLBD1, COLGALT1, APOA1, ITGA5, AFF4, GPX3, GAMT, SSR3, PLAT, SRPX, SPRR3, PLOD1, RRBP1, GP2, DSP, APP, CD63, GALNT2, P4HB, HSPB6, GALNT3, C1GALT1, ERLIN1, ELOVL1, PLG, UBTD1, ATP5IF1, CFB, COL6A1, GLUL, PAEP, AFM, COL6A3, USP17L1, SERPINE2, SLC1A1, TIMP3, CD14, KRT27, ALOX12, TGM3, SDHAF2, CRYBG1, EFEMP1, POFUT2, EPHA2, MAN2B2, LMF2, MAN2A1, MICAL2, UMOD, LYZ, KLK8, ATP6V0A1, UAP1, PLA2G15, SERPINB5, MFGE8, TIMP1, PCNT, RETSAT, FABP5, MYH14, SERPINB2, TEX2, MT2A, CXADR, ATL3, QSOX1, MOGS, TF, SCEL, TGM1, SERPINA3, CRIM1, CSPG4, COL3A1, ADAM9, HRG, MBOAT7, MX1, CHPF, HSPB1, LOX, CANT1, SFTPA1, AGT, ANPEP, ACOX1, SCARB2, HSD17B11, MRC2, HLA-A, PLD1, ORM2, CAV1, SLC39A7, FBLN2, RPN2, RRP1B, FKBP11, CABP7, SERPINB9, FAP, LAPTM4A, MUC1, TMEM214, MMP14, ISG15, IVL, AMIGO2, CPA4, CRNN, NLRX1

Column: ao2c05152_si_002.xlsx-Table_S3-Unnamed_1
Caption: ao2c05152_si_002.xlsx
Genes (323): ALDH1A2, RPL27, ERAP2, DBT, SNX5, STAT1, TEX2, COL6A3, YIPF5, NOP2, LSS, GRPEL1, C19orf33, LIMA1, AFM, LCP1, RBP1, PFKP, PRL, APOA4, ARHGAP18, LAMB2, HMGB2, PLG, COL4A2, ADGRG1, IDH1, PPM1A, TYMP, CFB, CNTNAP1, UXS1, UCHL3, STMN2, FSTL3, LIMD2, RRS1, MAPK9, COBLL1, TPD52L1, RPE, DCUN1D1, DAD1, DAP, COL4A1, HBA1, CD63, IL18, CD81, TTYH3, SOAT1, RDH10, HRG, SFTPA1, ALDH1A1, UCHL1, KNOP1, PLA2G2A, TMSB4X, AARS1, CLPTM1, TF, ITGA2, RAB3A, TES, GSTP1, GATD3, SERPINB6, SHBG, CLCA1, C11orf98, FCGBP, L1CAM, SLC16A3, SLC15A4, PEBP1, RRP1, RMDN1, ANXA5, S100A11, COL6A2, ORM2, CLU, TBCA, RDH13, CXADR, PGLS, HSD17B12, MX1, REXO4, PSAT1, PTTG1IP, S100A6, GBA1, SYNGR2, UFC1, H3C15, FAM114A1, AGPAT3, TTR, PEF1, SERPIND1, PTPA, PDXDC1, TPMT, HMGB1, TOR1A, CD151, RALA, MUC5AC, PITPNA, TXN, ACADVL, CZIB, HM13, AMBP, H4C1, TACSTD2, GP2, CHMP2A, ORM1, LYZ, STT3A, ARFGAP3, RPL34, GGCT, APOA1, RPL13, BLVRA, CPNE1, PAEP, COXFA4L3, SLC25A6, BABAM2, PGD, NNMT, MTPN, S100A2, COL3A1, PRNP, AFP, SERPINB1, RFTN1, CRKL, LZTFL1, SPP1, CD2AP, CRIP2, ANXA4, DBI, ABRACL, TUBB8, NIPSNAP3A, SRI, HPX, TRPV2, CAPNS1, MALT1, CAPG, HSPA2, AIF1L, KNG1, SEMA7A, PLAT, TSPAN1, LRRC8A, PLAUR, SARM1, NAPRT, HBB, FLT1, GC, MFGE8, MUC2, MACROH2A1, FBP1, SERINC3, CORO7, HBG2, SNX12, PSME2, MBOAT7, CLIC1, ARFGEF1, EFHD2, SNX2, RANBP1, ANXA11, PTGDS, SNX3, GLRX, VDAC2, LAMA5, STMN1, ABCB8, SERPINF1, PDZK1, DDAH2, SPINT2, SCARB2, SHTN1, SFN, H1-5, APOB, TUBB2B, GPRC5A, DCN, COL18A1, CAB39, AHSG, UBA5, PLBD2, CCDC146, SERPINA1, PHPT1, ANXA3, PRSS23, OCIAD2, PHGDH, WARS1, GMFB, C3, EPHA2, CLCN7, TOP2A, TIMM8A, TAGLN, CRIP1, MDH1, SULT1A1, NIBAN1, LAMP1, PMM2, VASN, NR2F2, SRPRB, DRG2, FTL, HMGN2, RPL36A, MBOAT2, LUM, RPL17, FBN1, STK39, OLFM4, GSDME, RPL14, CRNN, HMOX2, CHD2, MFAP2, VDAC1, ZFYVE19, ABRAXAS2, SH3BGRL, S100A4, TBCD, CAPN2, UMOD, PRDX2, CPA4, ATG7, USP4, SERPINA3, EVL, GSTM3, CST3, CXCL6, RNPEP, SERPINC1, PPP6C, TAGLN2, GFPT1, RPL24, ARHGEF5, KLK8, CLIC4, APOA2, LOXL2, CP, LMCD1, EFEMP1, GSTCD, CPA1, CD59, A1BG, PGM1, REEP5, APOH, SCRN1, FAH, SPON1, TCF25, DPP4, IGFBP1, INA, PEPD, SDHAF2, BDH2, TMEM33, RPL29, PTX3, CSRP2, GNL2, AKR1B1, CDH13, JAGN1, SERPINB9, ACO1, FBLN1, AZGP1, KRT27, HYI, IVNS1ABP, RSL1D1, AGT, DLGAP4, NQO1, TINAGL1, YBEY, APP, ATOX1

Column: ao2c05152_si_002.xlsx-Table_S4-Table_S4_Differential_protein_expression_in_amniocytes_between_T21_male_vs_T21female_CN_male_vs_CN_female
Caption: ao2c05152_si_002.xlsx
Genes (43): LAMA3, OLFML3, EPX, MDK, FBLN1, MCM2, PLAUR, RRM1, DKK1, PALLD, LIMCH1, KLHL12, ITGB8, MCM4, MISP, PLTP, CLCA1, COL3A1, PODXL, HTRA3, ANPEP, LAMB3, VASN, ITGB6, CRNN, PNP, RALA, KRT27, SPINT2, TACSTD2, ADIRF, CRYM, APOB, COL4A1, COXFA4L3, STK39, COL1A2, TIMP3, CLU, SERPINB3, DMBT1, MUC2, AKR1C1

Column: ao2c05152_si_002.xlsx-Table_S5-Table_S5_Differential_protein_expression_in_amniocytes_between_CN_male_and_CN_female
Caption: ao2c05152_si_002.xlsx
Genes (39): SASH1, NDUFAB1, MT2A, TOP2A, UMOD, HTRA1, CPVL, MCM6, HSPBP1, CTSH, HSPA2, GPRC5A, AFF4, SLC39A7, CRIP1, DERL2, ATP5IF1, PTX3, RPL13A, HBB, BTF3L4, SERPINE1, FBLN2, TUBAL3, MCM7, RPS7, HBG2, COL12A1, TPM4, TMSB4X, SLC16A3, TPM1, CDH13, PNPLA4, CD81, COX6C, OLFM4, DNMT1, LAMC2

Column: ao2c05152_si_002.xlsx-Table_S6-Table_S6_Differential_protein_expression_in_amniocytes_between_T21_male_and_T21_female
Caption: ao2c05152_si_002.xlsx
Genes (242): FSTL3, FN1, LOX, GSTM3, PKP3, MUC1, FCGBP, SCLY, PLA2G2A, RELCH, FAHD1, RRS1, TRPV2, HADH, IVL, KHDRBS3, SHBG, SPRR2D, SERPINC1, HBG2, NEFM, VTN, SARM1, EFEMP1, USH1C, UAP1, EVPL, ALCAM, MACROH2A2, ERAP2, TBC1D15, LRSAM1, CD14, PLG, HLA-A, GALNT1, SCEL, PMVK, TMED3, RALGAPA1, RPL37A, SLC25A6, HPX, SPINT1, THY1, EPHX1, GLRX, SOD2, MRPS21, ZNF787, PAEP, F2, FAP, TRIP13, TIMP1, MRPL47, PYGL, CSRP2, SRPX, TAP2, SORD, CTSS, ADGRG1, IGFBP2, COL18A1, S100A16, KNG1, KLK8, MRPL57, EPHB2, IL6ST, SORBS2, P3H3, B4GALT1, EFEMP2, GNG5, L3HYPDH, NUCB2, SLC25A24, SCCPDH, FBN1, TTR, PML, ITPR3, S100A2, C9, OCIAD2, GDPD3, PAPSS2, NIPSNAP1, PTX3, CST3, GNE, IGFBP1, HSPB1, ME3, MICOS13, PGD, HMGN1, MAP2K2, NUP210, PLOD2, KGD4, SPON2, H1-5, TNFAIP2, S100A4, SERPINB1, MRPL17, LDHA, GGCT, NIPSNAP2, PLBD1, PLD1, PGRMC2, EPCAM, TMPRSS11B, RPL27A, PMM2, SCIN, TXNDC17, MAPK9, PCOLCE, GLIPR2, CD55, HPRT1, NT5C2, AFP, HTATIP2, FBP1, AHSG, PRSS23, ORM1, NIBAN2, DDX3Y, TGM1, AK3, FGG, C3, DCN, FLT1, PLCG1, PDPR, HSPG2, PLS3, SHMT2, PGLYRP2, NEFL, EEFSEC, DRG2, FGB, CD40, SERPINA1, NNMT, NIPSNAP3A, ECM1, TF, SULT2B1, SERPIND1, FABP5, IL1RN, TAF15, NQO1, GFPT2, FHOD1, BASP1, SPRR3, SERPINE1, HBB, ISYNA1, IRF2BP1, GLUL, PLAT, MSLN, DOCK9, TPMT, COL4A2, SERPINB2, CXCL6, ACSF2, LAMB2, PCK2, NCBP2AS2, DSTN, RPL27, TGM3, NOLC1, NAPRT, MYO1D, SBDS, VWA1, S100A14, MACROH2A1, FGA, SMPDL3B, QSOX1, GPX3, GALC, CAT, EML2, TNFSF10, ENG, LZTFL1, DPP4, RPL36A, PKP2, CDH1, PITHD1, TRIM16, JAGN1, RASA1, DLGAP4, PTGDS, LAD1, SERPINA3, GPNMB, HTRA2, ABHD11, RAPH1, HMGA2, ICAM1, CGN, MTX1, RDH13, USP17L1, UGP2, HMGN4, DSP, KIF23, PDLIM4, PCLO, AUH, GPD1L, GC, MT2A, ECI1, LUM, THSD4, S100A7, RNH1, MTPN, CLTB

Column: ao2c05152_si_002.xlsx-Table_S7-Unnamed_3
Caption: ao2c05152_si_002.xlsx
Genes (214): CENPVL2, KLHL34, ARSD, OPHN1, YIPF6, RTL8A, NSDHL, CHM, DIAPH2, HAUS7, SLC25A5, MID1, SRPX, SPANXB1, ARMCX3, HCFC1, PJA1, SLC9A6, AP1S2, PRAF2, ASB9, SH3KBP1, L1CAM, PIR, PDHA1, SMS, MAGED2, LAGE3, KDM6A, HSD17B10, GPKOW, ATP11C, FUNDC2, PIN4, APOO, ARMCX2, ATRX, NAA10, BCAP31, ZNF185, RNF113A, MAOB, GRIPAP1, IGBP1, GTPBP6, PRDX4, BGN, ATP2B3, CD99, RPL36A, MED14, MTMR1, NKRF, STEEP1, RAB9A, GEMIN8, ABCD1, EBP, MMGT1, PBDC1, PUDP, PLXNA3, TRO, DHRSX, DLG3, SMC1A, WDR45, RENBP, ATP7A, TSPAN6, HCCS, VBP1, RPS4X, UPF3B, RP2, UBL4A, SLC35A2, HNRNPH2, CYBB, PLP2, HMGN5, TFE3, EMD, SEPTIN6, NBDY, GLA, SERPINA7, EIF2S3, CDK16, FLNA, AKAP17A, CETN2, F8A1, RPS6KA3, KLHL13, TCEAL4, DKC1, SH3BGRL, IKBKG, CASK, PLS3, RBM10, SYAP1, RPL10, PHF6, NKAP, DYNLT3, SLC25A6, CTPS2, RAP2C, XIAP, GNL3L, NHS, FMR1, NRK, THOC2, PDZD11, CUL4B, OCRL, CHRDL1, PGK1, HMGB3, IDH3G, HPRT1, BRCC3, COX7B, WDR13, MSN, VAMP7, CXorf38, TIMM17B, ARAF, RBMX, RBM3, MECP2, TMEM35A, WDR44, ASMTL, GPC4, ACE2, TIMM8A, SNX12, UTP14A, SMARCA1, TXLNG, MAP7D3, TMEM47, VMA21, UBE2A, SHROOM2, POF1B, MED12, USP9X, NDUFB11, GSPT2, G6PD, STAG2, POLA1, LAS1L, APOOL, SSR4, EIF1AX, KIF4A, PRPS2, TMLHE, GDI1, DDX3X, UXT, STK26, ARMCX1, MORF4L2, MXRA5, PRPS1, ABCB7, TIMP1, TAF9B, TBC1D8B, UBQLN2, USP11, ATP6AP1, AIFM1, RBBP7, TSR2, FHL1, PSMD10, EFNB1, UBA1, CCDC22, MAGT1, IDS, CCNQ, C1GALT1C1, PQBP1, OGT, TCEAL3, TMSB4X, CSTF2, ACOT9, PNPLA4, FAM50A, KDM5C, MAGED1, HUWE1, MAOA, NONO, LAMP2, HTATSF1, MCTS1, PGRMC1, PHKA2, ATP6AP2, ACSL4, MOSPD2, HDAC6
